Source: Rummagene, which extracts columns of genes from supplementary tables. Genes are given as human symbols even where the study used another organism, and not in the table's order.

Genes (5): ABCA4 RHO XK RPGR MERTK
Column: 41598_2024_53474_MOESM1_ESM.pdf-0-Unnamed_6

Paper: PMC10837419
